Gene lists read by software from the paper's tables and supplementary files (Rummagene). Names were converted to human gene symbols, whatever the organism studied; row order is not kept.

Genes (1249): A1BG, AASS, ABCC4, ABCD1, ABCD3, ABCE1, ABHD3, ACADSB, ACER3, ACO1, ACOXL, ACTA1, ACTA2, ACTR1A, ACVR2B, ADAM8, ADAMTS12, ADAMTS15, ADAMTS16, ADAMTS2, ADAMTS8, ADAMTSL2, ADCY2, ADD2, ADGRB1, ADGRL3, ADGRL4, ADM, ADPRS, ADRA1D, ADRA2B, ADSS2, AEBP1, AGO1, AGPAT3, AGPAT5, AGRN, AGTPBP1, AHNAK, AHSP, AIDA, AIF1, AK3, AKAP1, AKAP12, AKIRIN1, AKNA, AKR1C3, AKT3, ALDH1A3, ALG6, AMIGO2, AMOTL1, ANKRD1, ANKRD24, ANKRD27, ANKRD52, ANKRD65, ANTXR2, AP1AR, AP1M1, AP1M2, AP1S2, APCDD1, APCDD1L, APELA, APH1A, APH1B, APLN, APLNR, APOL2, ARAP3, ARC, ARHGDIA, ARHGEF19, ARL5A, ARL5B, ARPC5L, ARSI, ARTN, ASB13, ASPH, ASS1, ASXL1, ATAD5, ATCAY, ATF7IP, ATP11B, ATP11C, ATP13A3, ATP1B2, B3GALT5, B3GALT6, B3GAT1, B3GNT2, B3GNT3, B3GNT7, BAP1, BBLN, BBS10, BBS9, BCAM, BCAS3, BCHE, BCL6B, BCL7C, BET1, BET1L, BEX1, BGN, BHLHE40, BHLHE41, BICD1, BLACAT1, BMP4, BMP7, BMPR1A, BRINP1, BSPRY, C11orf58, C1QL1, C1QL2, C1QTNF12, C1QTNF6, C1orf210, C1orf226, C21orf91, C2CD4B, C2CD4C, C2CD5, C5orf58, C9orf40, CA14, CA4, CABIN1, CABLES1, CACNG4, CALB1, CAMK2D, CAMK2N1, CAMK2N2, CAMKMT, CAPN6, CARD11, CASK, CAVIN1, CAVIN3, CAVIN4, CBLC, CBR3, CCDC152, CCDC85B, CCKBR, CCL26, CCM2, CCN2, CCND2, CCNJL, CCNYL1, CCSAP, CD164L2, CD24, CD248, CD2AP, CD4, CD55, CD70, CD82, CD9, CDA, CDC42BPA, CDC42BPG, CDC42EP1, CDC42EP2, CDC50A, CDC50B, CDC73, CDCP1, CDH1, CDH10, CDH2, CDH6, CDH8, CDK1, CDKN1B, CDR2L, CEBPD, CEBPZ, CEMIP2, CENPB, CENPQ, CER1, CFAP97, CFD, CGGBP1, CGN, CGNL1, CHCHD2, CHGA, CHML, CHMP2B, CHMP5, CHP2, CHST2, CHST7, CHSY1, CIMAP3, CITED2, CLDN12, CLDN23, CLDN3, CLDN4, CLIC4, CLIP2, CLU, CMTM3, CNFN, CNN1, CNTFR, CNTNAP2, COCH, COL1A1, COL1A2, COL23A1, COL2A1, COL5A1, COL5A2, COL8A1, COL9A2, COL9A3, COLGALT2, COMMD8, CORO2B, CPNE2, CPNE7, CPQ, CPXM1, CPZ, CRABP1, CRABP2, CREG1, CRIPTO, CRIPTO3, CRTC3, CRYBA4, CRYBB1, CSDE1, CSF1, CSGALNACT2, CSNK1D, CSPG4, CST1, CST6, CTIF, CTSH, CTSK, CTSV, CUX1, CXADR, CXCL14, CXXC5, CYB561, CYCS, CYGB, CYP26A1, CYP27A1, CYP2S1, CYRIA, DAB2IP, DACT1, DAPK3, DARS1, DAZL, DBNDD1, DCHS1, DCLK1, DCP2, DCXR, DDIT4, DDX21, DDX3X, DEK, DEPDC1B, DESI2, DEXI, DGAT2, DHRS3, DHTKD1, DIAPH2, DISP1, DLK1, DNA2, DNAJB14, DNAJB5, DNAJC10, DNAJC15, DPEP1, DPEP3, DPPA2, DPY19L4, DRAM2, DRAXIN, DRD4, DSC2, DSCC1, DSG2, DUSP16, DUSP5, DUSP6, DYSF, E2F1, ECHDC3, ECT2, EDN1, EFNB1, EFNB2, EIF2AK2, ELK3, ELMO1, ELMO3, ELOVL1, ELOVL4, ELOVL5, EMB, EMC10, EMILIN1, EMP3, EMX1, ENPP5, ENTPD2, EPHA2, EPHA4, EPHB3, ERLIN2, ERMP1, ERO1A, ERVH48-1, ESF1, ESYT2, ETAA1, ETNK2, ETV4, ETV5, ETV6, EVA1B, EXOSC4, EXT1, EXTL3, F2RL1, FA2H, FABP5, FABP7, FADD, FADS3, FAM110A, FAM131B, FAM131C, FAM168B, FAM199X, FAM20C, FAM229B, FAM241B, FAM3C, FASN, FAT3, FBLIM1, FBLL1, FBN1, FBXL19, FEM1A, FERMT2, FEZ1, FEZF1, FGF18, FGF19, FGF2, FGFR1OP2, FGFR2, FGFR3, FGFR4, FILIP1, FKBP10, FLI1, FOCAD, FOLR1, FOSL1, FOXB1, FOXH1, FOXI3, FRAT2, FRMD4A, FRZB, FSCN1, FST, FXYD6, FZD2, FZD5, FZD7, FZD8, G2E3, G3BP2, GABRB3, GABRP, GADD45G, GAL, GALM, GALNT1, GALNT10, GALNT12, GALNT18, GALNT3, GAS6, GATM, GBX2, GCC2, GCNT1, GDF15, GJA1, GLO1, GLT1D1, GLTP, GMFB, GNA12, GNA13, GNA14, GNG10, GNG11, GNG2, GNG4, GNPNAT1, GNPTAB, GOLIM4, GOLPH3, GOLT1B, GPC3, GPC4, GPC6, GPN3, GPR143, GPR153, GPR160, GPR161, GPR3, GPR63, GRB10, GRHL2, GRM4, GRPR, GSDME, GSN, GSTO1, GTF2A1, GTF2E2, GULP1, GXYLT1, GYPC, H1-0, H2AJ, HACD1, HCN4, HDAC7, HELLS, HENMT1, HESX1, HGSNAT, HIPK1, HLA-DQB1, HMOX1, HMX2, HNRNPDL, HOOK1, HPDL, HRH2, HS3ST4, HS6ST1, HS6ST2, HSD17B12, HSPA13, HSPA1A, HSPB8, HTR1D, HTRA1, HTT, HYAL1, IARS2, ID1, ID2, ID4, IDO1, IER2, IER3, IER5, IFITM1, IGDCC3, IGF2BP3, IGFBP2, IGFBP4, IGFBP5, IGFBP7, IGFBPL1, IGSF21, IKBKB, IL17RD, IMMP1L, IMPA1, IMPACT, INKA1, INPP5F, INPPL1, INSR, IP6K1, IP6K3, IQGAP1, IQSEC1, IRF2BPL, IRX1, IRX2, ISG15, ISLR, ISLR2, ITGA3, ITGA5, ITLN2, ITM2B, ITPKB, ITPRIP, JADE3, JAKMIP2, JOSD1, JPH4, JRKL, JUN, JUND, KAZALD1, KCNF1, KCNG3, KCNJ4, KCNK1, KCNK12, KCNK17, KCNK6, KCNMB4, KCNS3, KCTD15, KCTD20, KCTD6, KDM6A, KIAA1217, KIF1A, KIFC3, KIRREL1, KIT, KLF11, KLF15, KLHDC7A, KLHL15, KLHL23, KLHL4, KLRG2, KNDC1, KPNA3, KRAS, KRT19, KTN1, L1TD1, L2HGDH, LAD1, LAG3, LAMA5, LAMP2, LAPTM4B, LARGE2, LAYN, LBR, LCN10, LDHD, LGALS1, LHFPL6, LHX5, LIMD2, LIMK1, LIN28A, LITAF, LMAN1, LMO1, LPAR6, LPL, LRATD2, LRFN3, LRIG2, LRP10, LRP4, LRP8, LRRC40, LRRC55, LRRCC1, LRRN1, LRRN2, LSM10, LTB, LUZP2, LY6E, MACROH2A1, MAD2L1BP, MAGT1, MAL2, MAML1, MAML3, MAN2A1, MAP1B, MAP3K11, MAP4, MAP4K3, MAP7D1, MARCHF3, MARCHF6, MARVELD1, MARVELD2, MARVELD3, MAST2, MCHR1, MCRIP1, MDFI, ME2, MED12, MED14, MED6, MEGF8, MFAP4, MFGE8, MFSD6L, MGAT5B, MGST1, MIEF1, MIS18BP1, MLPH, MMP14, MMP17, MMP2, MMP25, MMP9, MOB3B, MPHOSPH6, MRC2, MRPL57, MRS2, MSANTD3-TMEFF1, MSN, MSRB2, MSX2, MT1E, MT1F, MT1G, MT1H, MT1X, MT2A, MTARC1, MTDH, MTX3, MVB12B, MXD4, MYCN, MYF6, MYL7, MYO1D, MYO6, MYO9B, N4BP3, NAMPT, NBPF1, NCBP2AS2, NCOR2, NDRG1, NEBL, NECTIN3, NEFL, NEFM, NES, NFKBIE, NGF, NHLH2, NHSL2, NMI, NODAL, NOP56, NPAS1, NPFFR2, NPPB, NPR1, NPTX2, NPW, NPY1R, NR6A1, NRP2, NT5DC1, NTF4, NTM, NTS, NUFIP2, NUS1, NXPH4, NXT2, OAF, OBSCN, ODC1, OLFML3, OLIG1, OPN3, OPRL1, ORAI2, OSBPL8, OSCAR, OTULINL, OTX2, P2RY1, P3H2, P3H4, P4HA1, PABPC1, PABPC3, PACS1, PAIP2B, PALD1, PALM3, PAMR1, PARD6A, PARVA, PAWR, PCDH18, PCDHGC3, PCMTD2, PCNX3, PCP4, PCSK9, PCYOX1, PCYT1B, PDE4B, PDGFB, PDGFRB, PDIA6, PDLIM1, PDLIM3, PDP1, PDS5A, PDZD8, PEA15, PEAK1, PELI2, PERP, PEX6, PGBD5, PGLS, PGPEP1, PGRMC2, PHACTR2, PHC2, PHETA1, PHETA2, PHLDA1, PI4K2B, PIGV, PIK3R2, PIK3R3, PIM1, PIP4K2B, PIR, PKDCC, PKIA, PKN2, PKNOX2, PKP3, PLA2G4C, PLAU, PLCL2, PLEKHB1, PLEKHB2, PLEKHG4B, PLEKHM2, PLEKHO1, PLIN2, PLP1, PLPP1, PLPP3, PLS1, PLXND1, PML, PNMA6A, PODXL, PPAT, PPIC, PPID, PPP1CC, PPP1R14B, PPP1R18, PPP1R1A, PPP1R2, PPP1R3B, PPP1R3F, PPP1R9B, PPP2R2C, PPP2R5B, PRDM14, PRDX3, PRDX4, PRELID3B, PREX1, PRIMA1, PRKAR2B, PRMT2IP, PROS1, PRPS2, PRRX2, PRSS8, PSAT1, PSKH1, PSMC3, PSMD10, PTAR1, PTCH1, PTGES3, PTGFRN, PTH2, PTN, PTPN13, PTPN14, PTPRJ, PTX3, PVALB, PXDC1, PXYLP1, PYDC1, QKI, R3HCC1, RAB17, RAB20, RAB22A, RAB28, RAB31, RAB32, RAB38, RAB3C, RAB5A, RABGAP1L, RABL6, RAP1GAP, RARA, RARG, RARRES2, RASD1, RASSF7, RAX, RB1CC1, RBBP8, RBM12B, RBM15B, RBM47, RBP7, RBPJ, RC3H2, RCN2, RDH8, RECK, REEP4, REEP5, REEP6, REPIN1, RESF1, RET, REXO1, RFC3, RFXAP, RGP1, RGS10, RGS3, RHBDD2, RHBDF1, RHOB, RHOH, RHOU, RHPN2, RIC8A, RIMOC1, RIN1, RLN2, RNASET2, RNF11, RNF138, RNF168, RNF187, RNF212, RNF24, ROR2, RPIA, RPL39L, RPTOR, RRBP1, RSAD1, RTL5, RTN3, RUMY4, RYBP, RYK, S100A11, S100A13, S100A16, S100A6, SALL4, SAMD10, SAMD4B, SAMHD1, SAP18, SARDH, SCAF1, SCAMP1, SCAND1, SCGB3A2, SCNN1A, SCRN2, SDC2, SDC3, SDHAF1, SDSL, SEC23A, SELENOF, SELENOP, SEMA3A, SEMA4A, SEMA4C, SEMA4D, SEMA5B, SEMA6A, SEMA6C, SEMA7A, SENP2, SERAC1, SERINC1, SERINC5, SERPINB1, SERPINB9, SERPINE1, SERPINF1, SERTAD1, SESN2, SESN3, SF3B4, SFN, SFRP5, SFXN5, SGCB, SGK1, SGPP1, SH2D3C, SH3GL2, SH3PXD2B, SHANK3, SHISA2, SHISA3, SHROOM3, SINHCAF, SIRT1, SIT1, SIX3, SIX6, SKA3, SKIC3, SKIDA1, SLC11A2, SLC12A7, SLC16A1, SLC16A10, SLC17A9, SLC19A2, SLC22A23, SLC25A13, SLC25A36, SLC25A4, SLC2A14, SLC30A1, SLC30A3, SLC30A6, SLC30A7, SLC35A4, SLC35A5, SLC35F2, SLC36A4, SLC38A1, SLC39A10, SLC39A8, SLC43A2, SLC45A3, SLC4A8, SLC52A3, SLC66A2, SLC6A15, SLC71A1, SLC7A2, SLFN13, SMAGP, SMARCA4, SMC5, SMG1, SMIM1, SMIM13, SMIM15, SMIM3, SMTNL2, SNAI3, SNAPC1, SNN, SNPH, SNX2, SNX25, SNX4, SNX6, SOCS7, SOWAHC, SOX2, SOX21, SOX3, SOX8, SOX9, SP5, SPART, SPATA18, SPATA20, SPATC1L, SPIN1, SPINK5, SPINT1, SPINT2, SPMIP5, SPPL2A, SPRED2, SPRY1, SPRY2, SPRY4, SPSB4, SPTBN4, SPTLC1, SPTSSB, SRGAP2, SRRD, SSC4D, SSH3, SSR1, ST14, ST3GAL2, ST6GALNAC5, STAM, STAT5A, STEAP3, STK26, STK40, STMN3, STOM, STON2, STRA6, STRBP, STT3B, STXBP3, SUCLA2, SULF1, SUZ12, SVIL, SYN3, SYP, SYT11, SYT7, TAC3, TADA1, TAOK2, TBC1D16, TCEA1, TCERG1L, TCF7L1, TDRP, TENM3, TENT5B, TEP1, TERF1, TESK1, TET1, TFAP2C, TFDP1, TFE3, TFF3, TFPI2, TFRC, TGFBI, TGFBR1, TGFBR3L, THY1, TICRR, TLE1, TLL2, TLNRD1, TM2D1, TM4SF1, TM9SF2, TM9SF3, TMA16, TMC4, TMED2, TMED7, TMEM106B, TMEM125, TMEM128, TMEM151B, TMEM158, TMEM160, TMEM190, TMEM200A, TMEM200B, TMEM209, TMEM38B, TMEM41B, TMEM54, TMEM61, TMEM63A, TMEM64, TMEM87B, TMEM88, TMEM92, TMEM98, TMPRSS2, TMT1A, TMTC1, TMTC2, TMTC3, TMX1, TNFAIP1, TNFRSF10B, TNFRSF19, TNFSF9, TNIK, TNKS2, TNNC1, TNPO1, TOB1, TOLLIP, TOM1, TOMM34, TOMM40L, TP53, TP53I11, TPBGL, TPGS1, TPM1, TPST2, TRAM1, TRAM1L1, TRDN, TRIB1, TRIB2, TRIB3, TRIM22, TRIM24, TRIM56, TRIM71, TRNP1, TRPC6, TRPM7, TRPV4, TRUB1, TSHZ3, TSPAN2, TSPAN6, TTC9, TUBB4A, TUNAR, TWIST2, TWSG1, TXNDC16, UBA2, UBA7, UBALD2, UBE2D1, UBE2T, UFL1, UGP2, ULK1, UNC13A, UNC93B1, UROD, USO1, USP3, USP44, USP54, USP9X, UST, UXS1, VAMP3, VAMP5, VASH1, VAT1L, VCP, VGF, VILL, VIM, VIPR1, VPS28, VSTM2L, VWA5A, VWC2, WBP1L, WDFY1, WDHD1, WDR86, WHAMM, WHRN, WNT5B, WSCD1, XPO1, XPOT, YEATS4, ZBTB26, ZBTB40, ZCCHC3, ZDHHC13, ZDHHC14, ZDHHC2, ZDHHC22, ZFP36L2, ZHX2, ZIC3, ZMPSTE24, ZNF138, ZNF146, ZNF155, ZNF217, ZNF22, ZNF282, ZNF311, ZNF341, ZNF350, ZNF398, ZNF449, ZNF467, ZNF558, ZNF584, ZNF599, ZNF629, ZNF672, ZNF677, ZNF71, ZNF74, ZNF787, ZNRF3, ZYX
Column: 41467_2017_1744_MOESM8_ESM.xlsx-Change_in_both_CSDE1_KD_hESCs-hgnc_symbol
Caption: transcripts. Besides FABP7 and VIM, transcriptome analysis revealed that the steady-state levels of other 14**5**  Supplementary Data 5

Genes (688): AASS, ABCC4, ABCD3, ABCE1, ABHD3, ACADSB, ACER3, ACOXL, ACTA1, ACVR2B, ADAM8, ADAMTS16, ADAMTS2, ADRA2B, ADSS2, AGPAT3, AGPAT5, AGRN, AGTPBP1, AHNAK, AIDA, AK3, AKAP1, AKAP12, AKIRIN1, ALDH1A3, ALG6, ANKRD24, ANKRD27, ANKRD65, AP1AR, AP1M2, AP1S2, APELA, APH1B, ARHGEF19, ARL5A, ARL5B, ARSI, ARTN, ASPH, ASS1, ATAD5, ATF7IP, ATP11B, ATP11C, ATP13A3, B3GNT2, B3GNT3, BBS10, BBS9, BCAM, BET1, BICD1, BMP4, BMP7, BMPR1A, BSPRY, C11orf58, C1QL1, C1QTNF12, C1orf210, C21orf91, C2CD4C, C2CD5, C5orf58, C9orf40, CA4, CACNG4, CAMKMT, CAPN6, CASK, CAVIN1, CAVIN3, CAVIN4, CBLC, CCDC152, CCDC92B, CCKBR, CCL26, CCNYL1, CCSAP, CD164L2, CD24, CD2AP, CD4, CD55, CD70, CD82, CD9, CDA, CDC42BPG, CDC50A, CDC50B, CDC73, CDCP1, CDH1, CDH6, CDH8, CDK1, CDKN1B, CEBPZ, CEMIP2, CENPQ, CFAP97, CFD, CGGBP1, CGN, CGNL1, CHD9NB, CHML, CHMP2B, CHMP5, CHP2, CHSY1, CIMAP3, CITED2, CLDN12, CLDN23, CLDN3, CLDN4, CLIC4, CLU, CNTNAP2, COCH, COL1A1, COL9A3, COMMD8, CPNE7, CPZ, CRABP2, CREG1, CRIPTO, CRIPTO3, CSDE1, CSGALNACT2, CST6, CTSH, CTSV, CXADR, CXCL14, CYB561, CYCS, CYP26A1, CYP2S1, DARS1, DAZL, DBNDD1, DCLK1, DCP2, DCXR, DDIT4, DDX21, DDX3X, DEK, DEPDC1B, DESI2, DGAT2, DHRS3, DHTKD1, DIAPH2, DLK1, DNA2, DNAJB14, DNAJC10, DNAJC15, DPEP3, DPPA2, DPY19L4, DRAM2, DRD4, DSC2, DSCC1, DSG2, ECHDC3, ECT2, EDN1, EFNB2, EIF2AK2, ELMO3, ELOVL1, ELOVL4, ELOVL5, EMB, ENPP5, ENTPD2, EPHA4, ERLIN2, ERMP1, ERO1A, ERVH48-1, ESF1, ESYT2, ETAA1, F2RL1, FA2H, FABP5, FADS3, FAM110A, FAM131C, FAM199X, FAM3C, FERMT2, FEZ1, FEZF1, FGF19, FGF2, FGFR1OP2, FGFR2, FGFR3, FGFR4, FILIP1, FOLR1, FOXH1, FOXI3, FRAT2, FRZB, FST, FXYD6, FZD5, FZD7, FZD8, G2E3, G3BP2, GABRP, GADD45G, GAL, GALNT1, GALNT12, GALNT18, GALNT3, GAS6, GATM, GCC2, GCNT1, GJA1, GLO1, GMFB, GNA13, GNG10, GNPNAT1, GNPTAB, GOLIM4, GOLPH3, GOLT1B, GPC3, GPC4, GPN3, GPR143, GPR160, GPR63, GRHL2, GRPR, GSDME, GTF2A1, GULP1, GXYLT1, H1-0, HACD1, HELLS, HENMT1, HESX1, HIPK1, HNRNPDL, HOOK1, HPDL, HS6ST1, HS6ST2, HSD17B12, HSPA13, HSPA1A, HTR1D, HYAL1, IARS2, ID1, ID2, ID4, IDO1, IFITM1, IGF2BP3, IGFBPL1, IGSF21, IMPA1, IMPACT, INPP5F, INSR, IP6K3, IQGAP1, IRX1, IRX2, ISG15, ITLN2, ITM2B, JADE3, JRKL, KCNG3, KCNJ4, KCNK1, KCNK12, KCNK17, KCNK6, KCNS3, KCTD6, KDM6A, KIAA1217, KIT, KLF15, KLHDC7A, KLHL15, KLRG2, KPNA3, KRAS, KRT19, KTN1, L2HGDH, LAD1, LAG3, LAMA5, LAMP2, LAPTM4B, LARGE2, LAYN, LBR, LCN10, LDHD, LHX5, LIN28A, LITAF, LMAN1, LMO1, LPL, LRATD2, LRIG2, LRP8, LRRC40, LRRCC1, LRRN1, LUZP2, LY6E, MAGT1, MAL2, MAN2A1, MAP4K3, MARCHF3, MARCHF6, MARVELD2, MARVELD3, ME2, MED14, MFGE8, MFSD6L, MGST1, MIS18BP1, MLPH, MPHOSPH6, MRS2, MSX2, MT1E, MT1F, MT1G, MT1H, MT1X, MT2A, MTARC1, MTDH, MTX3, MYCN, MYL7, MYO6, NAMPT, NBPF1, NEBL, NECTIN3, NHLH2, NMI, NOP56, NPAS1, NPTX2, NPW, NPY1R, NSG1, NT5DC1, NTF4, NUFIP2, NUS1, NXPH4, NXT2, OLFML3, OSBPL8, OTULINL, OTX2, P4HA1, PABPC1, PABPC3, PAIP2B, PALM3, PAMR1, PAWR, PCDH18, PCMTD2, PCSK9, PCYOX1, PDIA6, PDLIM1, PDLIM3, PDP1, PDS5A, PDZD8, PELI2, PERP, PGRMC2, PHACTR2, PHETA2, PI4K2B, PIGV, PIM1, PKDCC, PKN2, PKP3, PLCL2, PLEKHB1, PLEKHG4B, PLP1, PLPP1, PLPP3, PLS1, PODXL, PPAT, PPIC, PPID, PPP1CC, PPP1R2, PPP1R3B, PPP2R2C, PRDM14, PRDX3, PRDX4, PRELID3B, PRIMA1, PRKAR2B, PRODH, PRPS2, PRSS8, PSAT1, PSMD10, PTAR1, PTCH1, PTGES3, PTH2, PTPN13, PTPN14, PTPRJ, PXYLP1, QKI, RAB17, RAB20, RAB28, RAB38, RAB5A, RABGAP1L, RAP1GAP, RARG, RASD1, RASSF7, RAX, RB1CC1, RBBP8, RBM12B, RBP7, RBPJ, RC3H2, RCN2, RECK, REEP4, REEP5, REEP6, RESF1, RET, RFC3, RFXAP, RGS10, RHBDF1, RHOU, RHPN2, RIMOC1, RLN2, RNASET2, RNF11, RNF138, RNF168, RPL39L, RTN3, RUMY4, RYBP, RYK, S100A6, SALL4, SAMHD1, SCAMP1, SCGB3A2, SCNN1A, SDC2, SEC23A, SELENOF, SEMA4A, SEMA4C, SEMA4D, SEMA6A, SENP2, SERAC1, SERINC1, SERINC5, SERPINB1, SERPINB9, SERPINF1, SESN3, SFRP5, SGCB, SGPP1, SH3GL2, SHISA2, SINHCAF, SIRT1, SIT1, SIX3, SKIC3, SKIDA1, SLC11A2, SLC16A1, SLC16A10, SLC17A9, SLC19A2, SLC25A13, SLC25A36, SLC25A4, SLC30A1, SLC30A3, SLC30A6, SLC30A7, SLC35A5, SLC35F2, SLC36A4, SLC38A1, SLC39A10, SLC39A8, SLC45A3, SLC4A8, SLC52A3, SLC6A15, SLC71A1, SLC7A2, SMAGP, SMC5, SMG1, SMIM13, SMIM15, SMTNL2, SNAI3, SNAPC1, SNX2, SNX25, SNX4, SNX6, SOWAHC, SOX2, SOX21, SPART, SPATA18, SPIN1, SPINK5, SPINT1, SPINT2, SPMIP5, SPPL2A, SPTBN4, SPTLC1, SSH3, SSR1, ST14, STAM, STK26, STOM, STRBP, STT3B, STXBP3, SUCLA2, SUZ12, SYN3, SYT7, TAC3, TADA1, TCEA1, TCF7L1, TDRP, TENT5B, TERF1, TET1, TFAP2C, TFDP1, TFRC, TGFBR1, TGFBR3L, TM2D1, TM9SF2, TM9SF3, TMA16, TMC4, TMED2, TMED7, TMEM106B, TMEM125, TMEM128, TMEM158, TMEM190, TMEM200A, TMEM200B, TMEM209, TMEM38B, TMEM41B, TMEM54, TMEM61, TMEM64, TMEM87B, TMEM88, TMEM92, TMEM98, TMPRSS2, TMTC1, TMTC2, TMTC3, TMX1, TNFRSF19, TNFSF9, TNKS2, TNNC1, TNPO1, TOB1, TP53I11, TPM1, TRAM1, TRAM1L1, TRDN, TRIM22, TRIM24, TRIM71, TRNP1, TRPC6, TRPM7, TRPV4, TRUB1, TSPAN2, TSPAN6, TUBB4A, TUNAR, TWSG1, TXNDC16, UBA2, UBE2D1, UBE2T, UFL1, UGP2, UNC93B1, USO1, USP44, USP9X, UXS1, VAT1L, VILL, VIPR1, WDFY1, WDHD1, XPO1, XPOT, YEATS4, ZBTB26, ZDHHC13, ZDHHC2, ZFP36L2, ZIC3, ZMPSTE24, ZNF138, ZNF146, ZNF217, ZNF22, ZNF311, ZNF449, ZNF677, ZNRF3
Column: 41467_2017_1744_MOESM8_ESM.xlsx-Decreased_in_both_CSDE1_KD_hESC-gene_id
Caption: transcripts. Besides FABP7 and VIM, transcriptome analysis revealed that the steady-state levels of other 14**5**  Supplementary Data 5

Genes (687): AASS, ABCC4, ABCD3, ABCE1, ABHD3, ACADSB, ACER3, ACOXL, ACTA1, ACVR2B, ADAM8, ADAMTS16, ADAMTS2, ADRA2B, ADSS2, AGPAT3, AGPAT5, AGRN, AGTPBP1, AHNAK, AIDA, AK3, AKAP1, AKAP12, AKIRIN1, ALDH1A3, ALG6, ANKRD24, ANKRD27, ANKRD65, AP1AR, AP1M2, AP1S2, APELA, APH1B, ARHGEF19, ARL5A, ARL5B, ARSI, ARTN, ASPH, ASS1, ATAD5, ATF7IP, ATP11B, ATP11C, ATP13A3, B3GNT2, B3GNT3, BBS10, BBS9, BCAM, BET1, BICD1, BMP4, BMP7, BMPR1A, BSPRY, C11orf58, C1QL1, C1QTNF12, C1orf210, C21orf91, C2CD4C, C2CD5, C5orf58, C9orf40, CA4, CACNG4, CAMKMT, CAPN6, CASK, CAVIN1, CAVIN3, CAVIN4, CBLC, CCDC152, CCKBR, CCL26, CCNYL1, CCSAP, CD164L2, CD24, CD2AP, CD4, CD55, CD70, CD82, CD9, CDA, CDC42BPG, CDC50A, CDC50B, CDC73, CDCP1, CDH1, CDH6, CDH8, CDK1, CDKN1B, CEBPZ, CEMIP2, CENPQ, CFAP97, CFD, CGGBP1, CGN, CGNL1, CHML, CHMP2B, CHMP5, CHP2, CHSY1, CIMAP3, CITED2, CLDN12, CLDN23, CLDN3, CLDN4, CLIC4, CLU, CNTNAP2, COCH, COL1A1, COL9A3, COMMD8, CPNE7, CPZ, CRABP2, CREG1, CRIPTO, CRIPTO3, CSDE1, CSGALNACT2, CST6, CTSH, CTSV, CXADR, CXCL14, CYB561, CYCS, CYP26A1, CYP2S1, DARS1, DAZL, DBNDD1, DCLK1, DCP2, DCXR, DDIT4, DDX21, DDX3X, DEK, DEPDC1B, DESI2, DGAT2, DHRS3, DHTKD1, DIAPH2, DLK1, DNA2, DNAJB14, DNAJC10, DNAJC15, DPEP3, DPPA2, DPY19L4, DRAM2, DRD4, DSC2, DSCC1, DSG2, ECHDC3, ECT2, EDN1, EFNB2, EIF2AK2, ELMO3, ELOVL1, ELOVL4, ELOVL5, EMB, ENPP5, ENTPD2, EPHA4, ERLIN2, ERMP1, ERO1A, ERVH48-1, ESF1, ESYT2, ETAA1, F2RL1, FA2H, FABP5, FADS3, FAM110A, FAM131C, FAM199X, FAM3C, FERMT2, FEZ1, FEZF1, FGF19, FGF2, FGFR1OP2, FGFR2, FGFR3, FGFR4, FILIP1, FOLR1, FOXH1, FOXI3, FRAT2, FRZB, FST, FXYD6, FZD5, FZD7, FZD8, G2E3, G3BP2, GABRP, GADD45G, GAL, GALNT1, GALNT12, GALNT18, GALNT3, GAS6, GATM, GCC2, GCNT1, GJA1, GLO1, GMFB, GNA13, GNG10, GNPNAT1, GNPTAB, GOLIM4, GOLPH3, GOLT1B, GPC3, GPC4, GPN3, GPR143, GPR160, GPR63, GRHL2, GRPR, GSDME, GTF2A1, GULP1, GXYLT1, H1-0, HACD1, HELLS, HENMT1, HESX1, HIPK1, HNRNPDL, HOOK1, HPDL, HS6ST1, HS6ST2, HSD17B12, HSPA13, HSPA1A, HTR1D, HYAL1, IARS2, ID1, ID2, ID4, IDO1, IFITM1, IGF2BP3, IGFBPL1, IGSF21, IMPA1, IMPACT, INPP5F, INSR, IP6K3, IQGAP1, IRX1, IRX2, ISG15, ITLN2, ITM2B, JADE3, JRKL, KCNG3, KCNJ4, KCNK1, KCNK12, KCNK17, KCNK6, KCNS3, KCTD6, KDM6A, KIAA1217, KIT, KLF15, KLHDC7A, KLHL15, KLHL23, KLRG2, KPNA3, KRAS, KRT19, KTN1, L2HGDH, LAD1, LAG3, LAMA5, LAMP2, LAPTM4B, LARGE2, LAYN, LBR, LCN10, LDHD, LHX5, LIN28A, LITAF, LMAN1, LMO1, LPL, LRATD2, LRIG2, LRP8, LRRC40, LRRCC1, LRRN1, LUZP2, LY6E, MAGT1, MAL2, MAN2A1, MAP4K3, MARCHF3, MARCHF6, MARVELD2, MARVELD3, ME2, MED14, MFGE8, MFSD6L, MGST1, MIS18BP1, MLPH, MPHOSPH6, MRS2, MSANTD3-TMEFF1, MSX2, MT1E, MT1F, MT1G, MT1H, MT1X, MT2A, MTARC1, MTDH, MTX3, MYCN, MYL7, MYO6, NAMPT, NBPF1, NEBL, NECTIN3, NHLH2, NMI, NOP56, NPAS1, NPTX2, NPW, NPY1R, NSG1, NT5DC1, NTF4, NUFIP2, NUS1, NXPH4, NXT2, OLFML3, OSBPL8, OTULINL, OTX2, P4HA1, PABPC1, PABPC3, PAIP2B, PALM3, PAMR1, PAWR, PCDH18, PCMTD2, PCSK9, PCYOX1, PDIA6, PDLIM1, PDLIM3, PDP1, PDS5A, PDZD8, PELI2, PERP, PGRMC2, PHACTR2, PHETA2, PI4K2B, PIGV, PIM1, PKDCC, PKN2, PKP3, PLCL2, PLEKHB1, PLEKHG4B, PLP1, PLPP1, PLPP3, PLS1, PODXL, PPAT, PPIC, PPID, PPP1CC, PPP1R2, PPP1R3B, PPP2R2C, PRDM14, PRDX3, PRDX4, PRELID3B, PRIMA1, PRKAR2B, PRPS2, PRSS8, PSAT1, PSMD10, PTAR1, PTCH1, PTGES3, PTH2, PTPN13, PTPN14, PTPRJ, PXYLP1, QKI, RAB17, RAB20, RAB28, RAB38, RAB5A, RABGAP1L, RAP1GAP, RARG, RASD1, RASSF7, RAX, RB1CC1, RBBP8, RBM12B, RBP7, RBPJ, RC3H2, RCN2, RECK, REEP4, REEP5, REEP6, RESF1, RET, RFC3, RFXAP, RGS10, RHBDF1, RHOU, RHPN2, RIMOC1, RLN2, RNASET2, RNF11, RNF138, RNF168, RPL39L, RTN3, RUMY4, RYBP, RYK, S100A6, SALL4, SAMHD1, SCAMP1, SCGB3A2, SCNN1A, SDC2, SEC23A, SELENOF, SEMA4A, SEMA4C, SEMA4D, SEMA6A, SENP2, SERAC1, SERINC1, SERINC5, SERPINB1, SERPINB9, SERPINF1, SESN3, SFRP5, SGCB, SGPP1, SH3GL2, SHISA2, SINHCAF, SIRT1, SIT1, SIX3, SKIC3, SKIDA1, SLC11A2, SLC16A1, SLC16A10, SLC17A9, SLC19A2, SLC25A13, SLC25A36, SLC25A4, SLC30A1, SLC30A3, SLC30A6, SLC30A7, SLC35A5, SLC35F2, SLC36A4, SLC38A1, SLC39A10, SLC39A8, SLC45A3, SLC4A8, SLC52A3, SLC6A15, SLC71A1, SLC7A2, SMAGP, SMC5, SMG1, SMIM13, SMIM15, SMTNL2, SNAI3, SNAPC1, SNX2, SNX25, SNX4, SNX6, SOWAHC, SOX2, SOX21, SPART, SPATA18, SPIN1, SPINK5, SPINT1, SPINT2, SPMIP5, SPPL2A, SPTBN4, SPTLC1, SSH3, SSR1, ST14, STAM, STK26, STOM, STRBP, STT3B, STXBP3, SUCLA2, SUZ12, SYN3, SYT7, TAC3, TADA1, TCEA1, TCF7L1, TDRP, TENT5B, TERF1, TET1, TFAP2C, TFDP1, TFRC, TGFBR1, TGFBR3L, TM2D1, TM9SF2, TM9SF3, TMA16, TMC4, TMED2, TMED7, TMEM106B, TMEM125, TMEM128, TMEM158, TMEM190, TMEM200A, TMEM200B, TMEM209, TMEM38B, TMEM41B, TMEM54, TMEM61, TMEM64, TMEM87B, TMEM88, TMEM92, TMEM98, TMPRSS2, TMTC1, TMTC2, TMTC3, TMX1, TNFRSF19, TNFSF9, TNKS2, TNNC1, TNPO1, TOB1, TP53I11, TPM1, TRAM1, TRAM1L1, TRDN, TRIM22, TRIM24, TRIM71, TRNP1, TRPC6, TRPM7, TRPV4, TRUB1, TSPAN2, TSPAN6, TUBB4A, TUNAR, TWSG1, TXNDC16, UBA2, UBE2D1, UBE2T, UFL1, UGP2, UNC93B1, USO1, USP44, USP9X, UXS1, VAT1L, VILL, VIPR1, WDFY1, WDHD1, XPO1, XPOT, YEATS4, ZBTB26, ZDHHC13, ZDHHC2, ZFP36L2, ZIC3, ZMPSTE24, ZNF138, ZNF146, ZNF217, ZNF22, ZNF311, ZNF449, ZNF677, ZNRF3
Column: 41467_2017_1744_MOESM8_ESM.xlsx-Decreased_in_both_CSDE1_KD_hESC-gene_short_name
Caption: transcripts. Besides FABP7 and VIM, transcriptome analysis revealed that the steady-state levels of other 14**5**  Supplementary Data 5

Genes (686): AASS, ABCC4, ABCD3, ABCE1, ABHD3, ACADSB, ACER3, ACOXL, ACTA1, ACVR2B, ADAM8, ADAMTS16, ADAMTS2, ADRA2B, ADSS2, AGPAT3, AGPAT5, AGRN, AGTPBP1, AHNAK, AIDA, AK3, AKAP1, AKAP12, AKIRIN1, ALDH1A3, ALG6, ANKRD24, ANKRD27, ANKRD65, AP1AR, AP1M2, AP1S2, APELA, APH1B, ARHGEF19, ARL5A, ARL5B, ARSI, ARTN, ASPH, ASS1, ATAD5, ATF7IP, ATP11B, ATP11C, ATP13A3, B3GNT2, B3GNT3, BBS10, BBS9, BCAM, BET1, BICD1, BMP4, BMP7, BMPR1A, BSPRY, C11orf58, C1QL1, C1QTNF12, C1orf210, C21orf91, C2CD4C, C2CD5, C5orf58, C9orf40, CA4, CACNG4, CAMKMT, CAPN6, CASK, CAVIN1, CAVIN3, CAVIN4, CBLC, CCDC152, CCKBR, CCL26, CCNYL1, CCSAP, CD164L2, CD24, CD2AP, CD4, CD55, CD70, CD82, CD9, CDA, CDC42BPG, CDC50A, CDC50B, CDC73, CDCP1, CDH1, CDH6, CDH8, CDK1, CDKN1B, CEBPZ, CEMIP2, CENPQ, CFAP97, CFD, CGGBP1, CGN, CGNL1, CHML, CHMP2B, CHMP5, CHP2, CHSY1, CIMAP3, CITED2, CLDN12, CLDN23, CLDN3, CLDN4, CLIC4, CLU, CNTNAP2, COCH, COL1A1, COL9A3, COMMD8, CPNE7, CPZ, CRABP2, CREG1, CRIPTO, CRIPTO3, CSDE1, CSGALNACT2, CST6, CTSH, CTSV, CXADR, CXCL14, CYB561, CYCS, CYP26A1, CYP2S1, DARS1, DAZL, DBNDD1, DCLK1, DCP2, DCXR, DDIT4, DDX21, DDX3X, DEK, DEPDC1B, DESI2, DGAT2, DHRS3, DHTKD1, DIAPH2, DLK1, DNA2, DNAJB14, DNAJC10, DNAJC15, DPEP3, DPPA2, DPY19L4, DRAM2, DRD4, DSC2, DSCC1, DSG2, ECHDC3, ECT2, EDN1, EFNB2, EIF2AK2, ELMO3, ELOVL1, ELOVL4, ELOVL5, EMB, ENPP5, ENTPD2, EPHA4, ERLIN2, ERMP1, ERO1A, ERVH48-1, ESF1, ESYT2, ETAA1, F2RL1, FA2H, FABP5, FADS3, FAM110A, FAM131C, FAM199X, FAM3C, FERMT2, FEZ1, FEZF1, FGF19, FGF2, FGFR1OP2, FGFR2, FGFR3, FGFR4, FILIP1, FOLR1, FOXH1, FOXI3, FRAT2, FRZB, FST, FXYD6, FZD5, FZD7, FZD8, G2E3, G3BP2, GABRP, GADD45G, GAL, GALNT1, GALNT12, GALNT18, GALNT3, GAS6, GATM, GCC2, GCNT1, GJA1, GLO1, GMFB, GNA13, GNG10, GNPNAT1, GNPTAB, GOLIM4, GOLPH3, GOLT1B, GPC3, GPC4, GPN3, GPR143, GPR160, GPR63, GRHL2, GRPR, GSDME, GTF2A1, GULP1, GXYLT1, H1-0, HACD1, HELLS, HENMT1, HESX1, HIPK1, HNRNPDL, HOOK1, HPDL, HS6ST1, HS6ST2, HSD17B12, HSPA13, HSPA1A, HTR1D, HYAL1, IARS2, ID1, ID2, ID4, IDO1, IFITM1, IGF2BP3, IGFBPL1, IGSF21, IMPA1, IMPACT, INPP5F, INSR, IP6K3, IQGAP1, IRX1, IRX2, ISG15, ITLN2, ITM2B, JADE3, JRKL, KCNG3, KCNJ4, KCNK1, KCNK12, KCNK17, KCNK6, KCNS3, KCTD6, KDM6A, KIAA1217, KIT, KLF15, KLHDC7A, KLHL15, KLHL23, KLRG2, KPNA3, KRAS, KRT19, KTN1, L2HGDH, LAD1, LAG3, LAMA5, LAMP2, LAPTM4B, LARGE2, LAYN, LBR, LCN10, LDHD, LHX5, LIN28A, LITAF, LMAN1, LMO1, LPL, LRATD2, LRIG2, LRP8, LRRC40, LRRCC1, LRRN1, LUZP2, LY6E, MAGT1, MAL2, MAN2A1, MAP4K3, MARCHF3, MARCHF6, MARVELD2, MARVELD3, ME2, MED14, MFGE8, MFSD6L, MGST1, MIS18BP1, MLPH, MPHOSPH6, MRS2, MSANTD3-TMEFF1, MSX2, MT1E, MT1F, MT1G, MT1H, MT1X, MT2A, MTARC1, MTDH, MTX3, MYCN, MYL7, MYO6, NAMPT, NBPF1, NEBL, NECTIN3, NHLH2, NMI, NOP56, NPAS1, NPTX2, NPW, NPY1R, NT5DC1, NTF4, NUFIP2, NUS1, NXPH4, NXT2, OLFML3, OSBPL8, OTULINL, OTX2, P4HA1, PABPC1, PABPC3, PAIP2B, PALM3, PAMR1, PAWR, PCDH18, PCMTD2, PCSK9, PCYOX1, PDIA6, PDLIM1, PDLIM3, PDP1, PDS5A, PDZD8, PELI2, PERP, PGRMC2, PHACTR2, PHETA2, PI4K2B, PIGV, PIM1, PKDCC, PKN2, PKP3, PLCL2, PLEKHB1, PLEKHG4B, PLP1, PLPP1, PLPP3, PLS1, PODXL, PPAT, PPIC, PPID, PPP1CC, PPP1R2, PPP1R3B, PPP2R2C, PRDM14, PRDX3, PRDX4, PRELID3B, PRIMA1, PRKAR2B, PRPS2, PRSS8, PSAT1, PSMD10, PTAR1, PTCH1, PTGES3, PTH2, PTPN13, PTPN14, PTPRJ, PXYLP1, QKI, RAB17, RAB20, RAB28, RAB38, RAB5A, RABGAP1L, RAP1GAP, RARG, RASD1, RASSF7, RAX, RB1CC1, RBBP8, RBM12B, RBP7, RBPJ, RC3H2, RCN2, RECK, REEP4, REEP5, REEP6, RESF1, RET, RFC3, RFXAP, RGS10, RHBDF1, RHOU, RHPN2, RIMOC1, RLN2, RNASET2, RNF11, RNF138, RNF168, RPL39L, RTN3, RUMY4, RYBP, RYK, S100A6, SALL4, SAMHD1, SCAMP1, SCGB3A2, SCNN1A, SDC2, SEC23A, SELENOF, SEMA4A, SEMA4C, SEMA4D, SEMA6A, SENP2, SERAC1, SERINC1, SERINC5, SERPINB1, SERPINB9, SERPINF1, SESN3, SFRP5, SGCB, SGPP1, SH3GL2, SHISA2, SINHCAF, SIRT1, SIT1, SIX3, SKIC3, SKIDA1, SLC11A2, SLC16A1, SLC16A10, SLC17A9, SLC19A2, SLC25A13, SLC25A36, SLC25A4, SLC30A1, SLC30A3, SLC30A6, SLC30A7, SLC35A5, SLC35F2, SLC36A4, SLC38A1, SLC39A10, SLC39A8, SLC45A3, SLC4A8, SLC52A3, SLC6A15, SLC71A1, SLC7A2, SMAGP, SMC5, SMG1, SMIM13, SMIM15, SMTNL2, SNAI3, SNAPC1, SNX2, SNX25, SNX4, SNX6, SOWAHC, SOX2, SOX21, SPART, SPATA18, SPIN1, SPINK5, SPINT1, SPINT2, SPMIP5, SPPL2A, SPTBN4, SPTLC1, SSH3, SSR1, ST14, STAM, STK26, STOM, STRBP, STT3B, STXBP3, SUCLA2, SUZ12, SYN3, SYT7, TAC3, TADA1, TCEA1, TCF7L1, TDRP, TENT5B, TERF1, TET1, TFAP2C, TFDP1, TFRC, TGFBR1, TGFBR3L, TM2D1, TM9SF2, TM9SF3, TMA16, TMC4, TMED2, TMED7, TMEM106B, TMEM125, TMEM128, TMEM158, TMEM190, TMEM200A, TMEM200B, TMEM209, TMEM38B, TMEM41B, TMEM54, TMEM61, TMEM64, TMEM87B, TMEM88, TMEM92, TMEM98, TMPRSS2, TMTC1, TMTC2, TMTC3, TMX1, TNFRSF19, TNFSF9, TNKS2, TNNC1, TNPO1, TOB1, TP53I11, TPM1, TRAM1, TRAM1L1, TRDN, TRIM22, TRIM24, TRIM71, TRNP1, TRPC6, TRPM7, TRPV4, TRUB1, TSPAN2, TSPAN6, TUBB4A, TUNAR, TWSG1, TXNDC16, UBA2, UBE2D1, UBE2T, UFL1, UGP2, UNC93B1, USO1, USP44, USP9X, UXS1, VAT1L, VILL, VIPR1, WDFY1, WDHD1, XPO1, XPOT, YEATS4, ZBTB26, ZDHHC13, ZDHHC2, ZFP36L2, ZIC3, ZMPSTE24, ZNF138, ZNF146, ZNF217, ZNF22, ZNF311, ZNF449, ZNF677, ZNRF3
Column: 41467_2017_1744_MOESM8_ESM.xlsx-Decreased_in_both_CSDE1_KD_hESC-hgnc_symbol
Caption: transcripts. Besides FABP7 and VIM, transcriptome analysis revealed that the steady-state levels of other 14**5**  Supplementary Data 5

Paper: PMC5682285 (part 2 of 3)
